Gene lists read by software from the paper's tables and supplementary files (Rummagene). Names were converted to human gene symbols, whatever the organism studied; row order is not kept.

Genes (7): EGF MTHFR NOTCH1 NOTCH3 NOTCH4 PNPLA3 TM6SF2
Column: jcm-10-04621.nxml--Gene_SNP
Caption: Discussion section. The assay IDs and expected MAFs are provided in the Supporting information (**Table A1**)  Assay IDs and expected minor allele frequency for the selected single-nucleotide polymorphismsPNPLA3EGFTM6SF26MTHFRNOTCH1NOTCH3NOTCH4

Paper: PMC8509578
